Paper: PMC11318966
Source: Rummagene, which extracts columns of genes from supplementary tables. Genes are given as human symbols even where the study used another organism, and not in the table's order.

Column: tmh-2024-0051-0004-538863.nxml-Table_3-TF
Genes (8): ETS2 HNF4A MECOM CDX1 CDX2 MYB HNF1A MYC

Column: Supplementary_material-Suppl.1-s1.xlsx-Supl_Table_3-RBP_suite; Supplementary_material-Suppl.1-s1.xlsx-Supl_Table_4-RBP_suite
Genes (216): RTCB AGGF1 HLTF SRRM4 HNRNPC NCBP3 HNRNPA2B1 U2AF1 PPIG FBL HNRNPK APOBEC3C ZNF622 GPKOW FUS PUM1 RBM47 SBDS SF3A3 CDC40 GRSF1 KHSRP YTHDC1 ZRANB2 EIF3B AARS1 UCHL5 ALKBH1 XRN2 FTO NIP7 MTPAP DDX59 NUDT16L1 SUGP2 G3BP1 GTF2F1 PUM2 ABCF1 XPO5 SAFB2 KHDRBS1 CPSF3 HNRNPUL1 AGO2 ALKBH5 ZC3H8 SMNDC1 RBM10 SFPQ FIP1L1 WDR43 ZC3H11A DDX52 HNRNPM PHF6 SUPV3L1 NUDT21 YTHDF1 SF3B1 SND1 FMR1 FUBP3 CPSF4 EIF3H HNRNPD HNRNPF STAU2 CELF2 TNRC6A MKRN1 DROSHA LARP7 SRSF9 IGF2BP3 HNRNPA1 SLBP TARBP2 POLR2G DIS3L2 HNRNPL NIPBL ALYREF FXR2 PCBP2 FXR1 DDX6 EIF4A3 TIAL1 CSTF2T GNL3 NOP58 UTP18 XRCC6 DDX51 LIN28A YBX3 WDR3 ELAVL1 METTL3 WRN METTL14 FAM120A RBM15 METAP2 RBPMS AATF PABPC4 SLTM ILF3 RBFOX1 UTP3 YWHAG IMP3 FKBP4 DDX55 NOLC1 LIN28B QKI STAU1 NSUN2 YTHDC2 RPS5 GEMIN5 NPM1 AKAP8L PABPN1 CPSF6 MATR3 TNRC6B BCLAF1 DKC1 SERBP1 AQR ATXN2 NCBP2 RPS11 WTAP WDR33 SDAD1 PTBP1 CPEB4 IGF2BP1 EIF3A DICER1 TRA2A DDX21 PRPF8 CPSF2 RPS3 CHTOP CNBP SRSF3 EZH2 LSM11 NOP56 U2AF2 ZC3H7B RBM5 SRSF7 DDX42 MOV10 DGCR8 SRSF10 HNRNPH1 FASTKD4 UPF1 RBM15B TNRC6C CSTF2 EIF3D AUH EXOSC5 NONO SRSF1 YTHDF2 IGF2BP2 RBM22 GRWD1 RBFOX2 TAF15 ZNF800 PUS1 YTHDF3 RO60 HNRNPU DDX24 SAFB BUD13 CPSF1 AKAP1 NXF1 EWSR1 CPSF7 DDX3X EFTUD2 FASTKD2 SUB1 EIF4G2 TARDBP PPIL4 PRPF4 EIF3G SF3B4 PCBP1 SSB LARP4 DHX30 BCCIP NKRF PRKRA CAPRIN1 MBNL2 TIA1 NOL12 RBM27
